Source: Rummagene, which extracts columns of genes from supplementary tables. Genes are given as human symbols even where the study used another organism, and not in the table's order.

Genes (15): MMP1, DSE, ADIPOQ, COL1A2, HAS2, B3GALT6, PPIB, HMMR, DCN, COL1A1, FBN1, LAMA5, TNXB, TIMP1, COL3A1
Column: 41598_2020_72704_MOESM2_ESM.xlsx-Suppl_Fig_S2_raw_data-Unnamed_1
Caption: Supplementary Dataset

Paper: PMC7547010
